Paper: PMC8783679
Source: Rummagene, which extracts columns of genes from supplementary tables. Genes are given as human symbols even where the study used another organism, and not in the table's order.

Column: jciinsight-6-151815-s251.xlsx-iKO_DSS_vs_iKO_Water_q_05-Unnamed_2; jciinsight-6-151815-s251.xlsx-iKO_DSS_vs_Flox_DSS_q_05-Unnamed_2
Caption: Supplemental table 2
Genes (2248): AAK1 AAMP AANAT AARSD1 AASS ABCA13 ABCA2 ABCA5 ABCB7 ABCG4 ABHD13 ABHD17B ABHD18 ABHD2 ABHD8 ABI1 ABI2 ABLIM1 ABLIM2 ACAD11 ACADL ACADSB ACAP2 ACBD3 ACOT11 ACP2 ACP3 ACSL6 ACTA1 ACTA2 ACTG2 ACTR8 ACVR2A ADAM10 ADAM11 ADAM17 ADAM33 ADAM8 ADAMTS19 ADAMTS8 ADGRB2 ADGRL1 ADIPOR1 ADORA2A ADRA2C ADRB1 AFG3L2 AGL AGPAT2 AGTPBP1 AHCYL2 AHI1 AIFM2 AIMP1 AJAP1 AK1 AK2 AK5 AKAP11 AKAP12 AKAP14 AKAP5 AKAP6 AKR1B1 AKTIP ALDH2 ALDH4A1 ALDH6A1 ALDH7A1 ALPK1 ALPK3 AMIGO1 AMPD3 ANAPC5 ANAPC7 ANGPT2 ANGPTL1 ANGPTL6 ANK1 ANKEF1 ANKRD11 ANKRD13A ANKRD17 ANKRD24 ANKRD33B ANKRD39 ANKRD6 ANXA11 ANXA2 ANXA4 ANXA6 AOC3 AOX1 AP1G1 AP1S3 AP3S1 AP4S1 APAF1 APBB1 APEH APIP APOBEC3B APPL1 APRT AQP1 ARAP2 AREL1 ARF1 ARF4 ARF5 ARFGEF1 ARFGEF2 ARG2 ARHGAP12 ARHGAP20 ARHGAP27 ARHGAP28 ARHGAP30 ARHGAP6 ARHGDIG ARHGEF17 ARHGEF25 ARHGEF26 ARHGEF5 ARHGEF9 ARID2 ARIH1 ARK2N ARL2 ARL3 ARL4D ARL5B ARL5C ARL6 ARL6IP4 ARMC7 ARMCX1 ARMCX2 ARMCX3 ARNT ARPC3 ARPC4 ART3 ARVCF ASAH1 ASB10 ASB2 ASB4 ASCC2 ASL ASPHD2 ASPRV1 ASRGL1 ASTN1 ASXL1 ATE1 ATF6 ATG4D ATL1 ATOX1 ATP11A ATP11B ATP11C ATP1A2 ATP2C1 ATP6V0A2 ATP6V0E2 ATP6V1A ATP8A1 ATP8B1 ATPAF1 ATRAID ATRNL1 AVPR1B AZI2 B3GALNT1 B3GALT1 B4GALT2 B4GALT3 B4GALT7 B4GAT1 B9D1 BAALC BAG5 BAIAP2L1 BAZ1A BBS5 BBS9 BBX BCCIP BCKDHA BCL10 BCL11A BCL2A1 BCL2L1 BCL2L11 BCL7C BDH2 BEND5 BEX1 BEX3 BICD2 BID BIN3 BLCAP BLNK BLOC1S1 BLOC1S5 BLOC1S6 BMP5 BMPR1A BMPR1B BORCS7 BRF1 BRMS1 BRPF3 BRSK2 BTD BTF3L4 C11orf86 C12orf57 C17orf75 C1GALT1 C1QL3 C1QTNF12 C1QTNF2 C1S C1orf210 C1orf216 C2CD2L C5orf24 C5orf63 C6orf120 C6orf141 C8orf82 CA11 CAB39 CAB39L CABLES2 CABP4 CACNA1H CACNA1S CACNB4 CADM1 CADM2 CADM4 CADPS2 CALB2 CALN1 CALY CAMK1 CAMK2A CAMK2D CAMK2G CAMTA1 CAND1 CANT1 CAP1 CAP2 CAPN7 CAPZA1 CARD11 CARD14 CARMIL1 CASK CASP2 CASP8 CAST CATSPER4 CAV2 CAV3 CAVIN1 CAVIN2 CAVIN3 CBFA2T2 CBLC CBLN1 CBX6 CC2D1A CCDC102A CCDC106 CCDC107 CCDC116 CCDC12 CCDC120 CCDC125 CCDC14 CCDC149 CCDC71L CCDC85B CCDC88C CCDC92 CCL3L3 CCL5 CCND2 CCNL2 CCNQ CCNT1 CCNT2 CCNY CCNYL1 CCPG1 CCR7 CCRL2 CCT7 CD109 CD14 CD244 CD2AP CD300LF CD320 CD38 CD40 CD69 CD99L2 CDADC1 CDC40 CDC42EP1 CDC42EP3 CDC42EP5 CDC42SE2 CDCP1 CDH11 CDH17 CDH2 CDIP1 CDK13 CDK19 CDKAL1 CDKL3 CDKN1A CDKN2C CDON CDS1 CEBPG CELF4 CELSR2 CEMIP CEMIP2 CEND1 CEP120 CEP131 CEP135 CEP350 CEP95 CEPT1 CERCAM CETN2 CFAP418 CFAP68 CFL2 CFLAR CGN CHADL CHCHD6 CHD3 CHD5 CHD6 CHFR CHIC2 CHN1 CHP1 CHRAC1 CHRNA3 CHST11 CHST12 CHUK CHURC1 CIB2 CIDEB CILK1 CKAP5 CKB CKM CLCN3 CLCN5 CLDN10 CLDN3 CLDN7 CLEC10A CLEC2L CLEC3B CLEC4D CLEC4E CLEC7A CLIC4 CLINT1 CLIP3 CLMB CLMP CLN3 CLPB CLSTN3 CLTC CLVS1 CMTM5 CNIH1 CNIH2 CNOT1 CNOT12 CNOT2 CNOT6 CNRIP1 CNTLN CNTN1 COL14A1 COL16A1 COL23A1 COL8A2 COL9A2 COMT COPG2 COPS6 COPZ2 CORO2A CORO2B COX16 CPB2 CPD CPLX2 CPNE4 CPSF6 CR1L CRADD CREB1 CREG2 CRK CRLF3 CRNKL1 CROCC CRYAB CSAD CSDE1 CSF2 CSF2RA CSF2RB CSF3 CSNK1A1 CSNK1G1 CSPG4 CSPP1 CSRNP1 CSRP1 CST7 CSTA CSTPP1 CTF1 CTIF CTNNA2 CTNND1 CTSS CTTNBP2 CTTNBP2NL CTXN1 CTXN3 CUEDC1 CUEDC2 CUL9 CUTC CWC27 CXCL16 CXCL3 CXXC4 CYBB CYFIP1 CYRIB CYTH1 CZIB DAAM2 DAND5 DAPP1 DBNDD1 DBNDD2 DCAF10 DCAF12 DCAF5 DCAF8 DCBLD1 DCLK1 DCLRE1C DCP1A DCSTAMP DCTN4 DCUN1D1 DDHD1 DDI2 DDIT4 DDO DDX28 DDX54 DEDD DEDD2 DEF8 DENND2D DES DESI1 DESI2 DEXI DFFB DGKB DGKG DHX16 DHX30 DHX58 DIP2C DIPK1A DIS3L DLG2 DLG3 DLGAP3 DLK2 DMAP1 DMD DMPK DMTF1 DMTN DNAAF19 DNAAF9 DNAI4 DNAJB4 DNAJC12 DNAJC14 DNAJC18 DNAJC19 DNAJC27 DNAL1 DNASE1L3 DNLZ DNM3 DNMT3A DNPEP DOCK5 DOCK9 DOK4 DONSON DPAGT1 DPH7 DPP7 DPP8 DPYSL2 DRAP1 DSCAML1 DSG2 DTD1 DTD2 DTNA DTX3 DUSP11 DUSP12 DUSP16 DUSP2 DUSP26 DUSP28 DUSP4 DXO DYNC2H1 DYNC2I1 DYNC2I2 DYNLL2 DYNLRB1 DYNLRB2 DYRK4 DYSF DZIP1 E2F4 EBF1 EBF3 ECHDC2 ECM2 EDIL3 EEA1 EEF1AKMT2 EEIG2 EFEMP2 EFHD2 EGFR EHD2 EID1 EIF2AK4 EIF3C EIF3D EIF4E2 EIF4ENIF1 EIF5A2 EIF5B EIF6 ELAPOR2 ELF1 ELK4 ELOA ELOC ELP4 EMC7 EMC9 EML1 EML4 EML5 EMP2 EMX1 ENPEP ENPP5 ENTPD1 ENTPD6 ENTR1 EPCAM EPDR1 EPHA5 EPHB2 EPS8 EPSTI1 ERC2 ERFE ERLIN2 ERMP1 ESCO1 ESF1 ESRP1 ETNK2 ETS1 ETS2 ETV1 EXD1 EXOC3 EXOC5 EXTL2 EXTL3 EYA3 EZR F10 F2RL1 FAAP100 FABP3 FADS6 FAF2 FAH FAM110B FAM110C FAM131A FAM135A FAM149B1 FAM168A FAM171A2 FAM171B FAM181B FAM20B FAM217A FAM219B FAM229B FAM3B FAM47E FAM76B FANCE FAT4 FBRS FBXL2 FBXL5 FBXO16 FBXO2 FBXO21 FBXO28 FBXO30 FBXO34 FBXO42 FBXO44 FBXW11 FBXW9 FCHO2 FEM1A FEM1B FERMT2 FES FEZ1 FGD1 FGF11 FGF14 FGF2 FGF7 FGFRL1 FGR FHAD1 FHIP1A FHIP1B FHOD3 FIBIN FIGN FILIP1 FILIP1L FKBP7 FKTN FLNA FLNB FLYWCH1 FNDC3A FNDC5 FOXA1 FOXD2 FOXN2 FRA10AC1 FRAS1 FRK FRMD4B FRMD5 FRMD6 FRZB FSTL5 FUT2 FUZ FXYD1 FXYD6 FXYD7 FYTTD1 GABPB1 GABRG2 GABRP GAK GAL GALNT14 GALNT3 GALNT4 GANAB GAPDH GAREM1 GAS1 GATA6 GATAD2A GBE1 GCC2 GCN1 GDA GDAP1 GDF1 GDPD3 GDPD5 GDPGP1 GEMIN7 GFPT1 GFRA4 GHRL GID4 GIMAP7 GIPR GJB4 GJC1 GJD2 GKAP1 GLI3 GLIS2 GLMP GLT8D1 GLTP GLYAT GLYR1 GMEB2 GML GMPS GNA13 GNA14 GNAI1 GNAI3 GNAZ GNB1 GNE GNG11 GNG12 GNG3 GNG5 GNPDA2 GOLGB1 GOLM1 GOT2 GPALPP1 GPAM GPAT4 GPC3 GPD2 GPER1 GPR155 GPR162 GPR179 GPR35 GPR37L1 GPR39 GPR84 GPRASP1 GPRASP3 GPX4 GPX8 GRB10 GRB14 GRHL2 GRIA3 GRIK5 GSAP GSG1L GSPT2 GSTM4 GTF2A1 GTF2I GTPBP3 GUCY1A1 GUCY1B1 GULP1 H2BC11 H2BC5 H3C3 HABP4 HACD4 HADHA HAVCR2 HCAR2 HCFC1 HCK HCRTR1 HDAC11 HDC HDDC3 HDGFL2 HDGFL3 HEATR5A HECTD1 HELB HELZ2 HEPH HIBADH HINFP HIP1R HIPK3 HJURP HK2 HLA-A HLA-F HLX HMBOX1 HMCN2 HMGCL HMGCR HMX3 HNF4A HNMT HNRNPA2B1 HNRNPH3 HOXA5 HOXB5 HOXB9 HOXC9 HPS5 HPSE HRH3 HS3ST2 HSD17B10 HSD17B12 HSD17B8 HSPB2 HTATSF1 HTRA4 HTT HUS1 HUWE1 HYAL1 ICA1L ID1 ID2 IDS IER3 IFI16 IFNAR1 IFNGR1 IFNGR2 IFT27 IFT38 IFT74 IFT81 IFTAP IGF1 IGSF5 IGSF6 IKBIP IKBKB IL11 IL11RA IL12A IL17A IL17D IL17RA IL1A IL1B IL1RN IL23A IL2RB IL33R IL6 ILDR1 ILK INHBA INKA2 INO80C INPP1 INPP5B INPP5F INSYN1 INTS15 IPO13 IQCB1 IQCC IQGAP1 IQGAP2 IQSEC1 IRAG1 IRAK2 IRF4 IRF8 ISCU ISLR ISOC1 ISOC2 ITGA1 ITGA3 ITGA6 ITGA7 ITGA9 ITGAL ITGAV ITGAX ITGB4 ITGB6 ITK ITPR1 ITSN1 ITSN2 JAK2 JAKMIP1 JAM2 JAM3 JAML JARID2 JMJD8 JPH1 JPH2 JPT1 KANK2 KAT2A KATNAL2 KAZALD1 KCNA1 KCNA6 KCNB1 KCNG2 KCNH2 KCNH8 KCNIP4 KCNK6 KCNN1 KCNN3 KCNS3 KCNT1 KCTD15 KCTD5 KCTD9 KDM6B KDM7A KHDRBS1 KHDRBS3 KHSRP KIAA0232 KIAA0408 KIAA1328 KIAA1614 KIF16B KIFAP3 KIR3DL3 KIRREL1 KL KLC1 KLC3 KLF3 KLHDC8B KLHL13 KLHL21 KLHL8 KLRC1 KMT5A KMT5B KNDC1 KRAS KREMEN2 KRT18 KRT19 KRT5 KRT7 KRT76 LAD1 LAMA3 LAMB2 LAMB3 LAMC2 LANCL1 LATS1 LATS2 LCK LCP1 LCP2 LDHB LDLRAP1 LEF1 LEMD3 LENEP LGALS1 LGALSL LGI4 LHFPL4 LHPP LILRB3 LIMCH1 LIMS2 LIN54 LIN7B LIN9 LIPH LIX1 LLGL2 LMBRD2 LMO7 LMOD1 LMTK1 LMTK2 LOC728392 LPCAT2 LPIN3 LPP LRATD2 LRP10 LRPAP1 LRRC23 LRRC24 LRRC3 LRRC41 LRRC49 LRRC4C LRRC66 LRRC75B LRRC8A LRRK1 LRRN2 LRTM1 LSP1 LTB4R2 LTBP2 LTF LY6H LYN LYRM4 LZTS1 M6PR MACIR MACROD1 MAGED2 MAGEH1 MALT1 MAN1A2 MANBAL MAOB MAP1A MAP1LC3A MAP2 MAP2K3 MAP2K4 MAP3K10 MAP3K11 MAP3K12 MAP3K9 MAP4 MAP9 MAPK1IP1L MAPK4 MAPK6 MAPK8 MAPK8IP1 MARCHF2 MARCKSL1 MARVELD1 MARVELD2 MARVELD3 MAST1 MBLAC2 MBOAT1 MCCC1 MCEMP1 MCMBP MCOLN2 MCU MDGA2 MDK MEAF6 MECOM MED1 MED25 MEFV MEIS2 MET METAP1 METAP2 METRN METTL22 METTL24 MFAP3 MFN1 MFSD8 MGAM MGAT4B MGAT5 MGLL MIA2 MICALL1 MICALL2 MICU1 MINAR2 MINPP1 MISP MKLN1 MKRN2OS MKX MLKL MLLT3 MLPH MLX MMP10 MMP13 MMP14 MMP17 MMP8 MMP9 MNAT1 MOB1A MOB3A MOB3C MORC3 MORF4L1 MORN4 MOSPD3 MPC1 MPDU1 MPLKIP MPP7 MPV17 MPZL2 MPZL3 MRGPRF MRM2 MRNIP MRPS34 MS4A8 MSH2 MSMO1 MSRB2 MST1R MT-ND4L MTA2 MTCL1 MTFR1L MTM1 MTMR1 MTMR14 MTMR2 MTMR4 MTMR7 MTMR9 MTPN MUS81 MUSTN1 MVB12B MXD1 MYH9 MYL12A MYLK MYO19 MYO1D MYO1E MYO1G MYO5C MYO6 MYOCD MYT1L N4BP1 N4BP2 NAA11 NAA40 NABP1 NAIP NALF1 NAP1L3 NAP1L5 NAPB NAPSA NAT1 NAT14 NAV1 NAV3 NAXE NBEA NBEAL2 NCALD NCAM1 NCAM2 NCAN NCDN NCF2 NCOA2 NCSTN NDFIP2 NDST1 NDUFB10 NDUFS7 NDUFV3 NECAB2 NECTIN2 NEDD4L NEFL NEGR1 NELFE NELL2 NEMF NENF NET1 NEURL3 NEUROD1 NEXN NFE2 NFIA NFIC NFKB1 NFKBID NFKBIE NFKBIZ NGB NGLY1 NHLRC1 NHLRC2 NHSL1 NHSL3 NIBAN1 NICN1 NIPA1 NIPA2 NIPAL1 NIPBL NIPSNAP3A NIT2 NKD1 NKD2 NLGN3 NLN NLRC4 NLRX1 NME3 NME5 NME8 NMU NOL3 NONO NOS1 NOSTRIN NOTCH4 NOXO1 NPC1 NPRL3 NR1H4 NR1I2 NR3C1 NRARP NRAS NRF1 NRN1 NRTN NRXN1 NSD3 NSF NT5C3B NT5DC3 NTHL1 NTNG1 NTSR1 NUDT17 NUMB NUP50 NUP54 NUP58 NUPR2 NUS1 NXN NXPH3 NYAP1 OAS3 OBI1 OCLN OCSTAMP ODAD3 ODR4 OGN OLFM3 OLFML2A OLFML3 OMG OMP OR1J4 ORMDL3 OSBP OSBPL1A OSCP1 OSGEP OSGEPL1 OSM OSTF1 OTUB2 OTUD4 OTUD7B P2RY1 P2RY13 P2RY2 P4HTM PABIR1 PABPC1 PACRG PACSIN3 PAFAH1B1 PAG1 PAK1 PAK2 PALLD PALM PALS1 PAM PANK2 PANK4 PAPPA PAQR6 PAQR7 PARD6A PARD6B PARN PARP12 PARP9 PATJ PATL1 PAX6 PAXBP1 PAXX PBX3 PCBD2 PCBP4 PCCA PCDHAC2 PCDHB14 PCDHB16 PCDHGA9 PCF11 PCGF3 PCLO PCNX4 PCP4 PCSK7 PDCD5 PDCD6IP PDCL3 PDE12 PDE1A PDE4DIP PDLIM4 PDLIM7 PDS5A PDXDC1 PDXK PDZRN3 PELI1 PERP PEX11B PEX26 PFKM PFN2 PGBD5 PGCKA1 PGD PGGT1B PGLYRP1 PGM2 PGM2L1 PGM5 PGRMC2 PHACTR1 PHACTR3 PHF24 PHPT1 PICALM PIERCE2 PIGP PIGY PIK3C2A PIK3CB PIK3R5 PIK3R6 PILRA PILRB PIRT PJA2 PKIA PKIB PKN3 PKP3 PLAC8 PLAU PLAUR PLCB1 PLCB3 PLCL1 PLD1 PLEC PLEK PLEK2 PLEKHA2 PLEKHA7 PLEKHA8 PLEKHB1 PLEKHF2 PLEKHG3 PLEKHG4 PLEKHH2 PLIN2 PLP1 PLPP2 PLPP6 PLPP7 PLS1 PLSCR1 PLXNA2 PLXNA3 PLXNB2 PLXNB3 PMM2 PMS2 PNCK PNKD PNMA2 PODXL2 POF1B POFUT3 POGLUT3 POLD3 POLDIP2 POLE3 POLM POLR2M POMGNT2 POPDC1 POPDC2 PPIP5K2 PPM1E PPM1J PPM1L PPP1CB PPP1R12A PPP1R12C PPP1R14A PPP1R15B PPP1R3C PPP2R2C PPP3CB PPP4C PPP4R1 PPP4R3A PPP4R4 PPP6C PPP6R3 PRAG1 PRAM1 PRDM1 PRDM4 PRIMA1 PRKAB1 PRKAB2 PRKAG2 PRKAR1A PRKAR1B PRKAR2B PRKCD PRKD3 PRKDC PRKG1 PRMT7 PROCA1 PROCR PROK2 PROX1 PRPF40B PRSS36 PRUNE2 PRXL2B PSD PSD3 PSD4 PSEN1 PSMA7 PSMB6 PSMD7 PSME4 PSMG2 PSTK PTBP2 PTBP3 PTCD3 PTCH1 PTCHD4 PTGER1 PTGER3 PTGES PTGES3L PTGFRN PTGR3 PTGS2 PTH1R PTK6 PTN PTOV1 PTP4A1 PTPA PTPN12 PTPN13 PTPN3 PTPN6 PTPRC PTPRE PTPRH PTPRJ PTPRK PTPRS PTPRZ1 PTTG1 PUS10 PXDN PXN PYGB PYGM QDPR QKI QPCT QPRT QRICH1 QSER1 QTMAN R3HDM1 R3HDM4 RAB10 RAB11FIP1 RAB11FIP3 RAB1A RAB2B RAB32 RAB3A RAB3GAP1 RAB44 RAB7A RAB8B RAB9B RABAC1 RABGEF1 RAC1 RAC2 RAD21 RAD23A RAI14 RALGAPA1 RALGAPA2 RALGAPB RALGPS2 RALY RAPGEF2 RAPGEF6 RAPH1 RARB RASGEF1C RASGRP1 RASGRP2 RASSF1 RASSF6 RASSF8 RBBP4 RBM17 RBM22 RBM38 RBMS3 RBPMS RCAN2 RCBTB2 RCC2 RCN3 RDH10 RDM1 RDX REEP1 REEP2 REEP5 RELCH REPIN1 RESP18 REXO2 RFFL RFTN2 RFWD3 RGMA RGMB RGS2 RGS7 RHBDD3 RHBDF2 RHOB RHOBTB1 RHOH RHOJ RHPN2 RIIAD1 RIMS1 RIMS3 RIOK3 RIPK1 RIPK3 RIPOR1 RIT2 RITA1 RLF RMC1 RND2 RNF103 RNF121 RNF122 RNF128 RNF13 RNF149 RNF185 RNF187 RNF207 RNF44 ROGDI ROMO1 RP2 RPAIN RPL11 RPL13 RPL27 RPL27A RPL3L RPRD2 RPRM RPRML RPS13 RPS6KL1 RRAGD RRAS RRAS2 RSPH3 RSPH9 RSPRY1 RSRC1 RSU1 RTL6 RTL8C RTN1 RTN2 RTN4RL1 RUBCNL RUNDC3A RUNX2 RUNX3 RUSF1 RWDD2B RWDD3 RXRB RXRG RYBP RYK S100A10 S100B S100PBP SACK1G SACK1H SACM1L SAMSN1 SAP25 SAT2 SAXO2 SBSN SC5D SCAF11 SCAMP2 SCAMP5 SCFD1 SCG3 SCG5 SCHIP1 SCN3B SCNM1 SCO1 SCOC SCRN1 SCRN3 SCUBE2 SCX SCYL2 SCYL3 SDC2 SDC3 SDCBP2 SDK2 SEC16A SEC16B SEC23IP SEC24A SEC24C SEC63 SECISBP2 SECISBP2L SEL1L3 SELENOI SELENOW SELL SEMA3E SEMA4B SEMA5B SENP3 SENP5 SEPTIN10 SEPTIN6 SEPTIN8 SERP2 SERPINB2 SERPINB5 SERPINB6 SERPINF1 SERPINI1 SERTAD1 SESN1 SFT2D2 SFTPA1 SGCE SGMS2 SGPL1 SGPP2 SH3BGRL2 SH3BGRL3 SH3BP2 SH3GLB1 SH3KBP1 SH3YL1 SHD SHISA4 SHISA5 SHISAL1 SIDT1 SIRT7 SIX5 SKAP2 SKIL SLAMF1 SLAMF6 SLAMF7 SLC15A3 SLC16A2 SLC17A8 SLC17A9 SLC18A2 SLC1A2 SLC1A6 SLC22A17 SLC24A3 SLC25A12 SLC25A24 SLC25A29 SLC25A3 SLC25A37 SLC25A4 SLC28A2 SLC2A1 SLC2A6 SLC2A8 SLC30A7 SLC31A2 SLC35A3 SLC35B3 SLC35C1 SLC35F1 SLC35F6 SLC37A1 SLC39A13 SLC39A4 SLC39A9 SLC45A3 SLC45A4 SLC48A1 SLC49A4 SLC4A11 SLC4A3 SLC4A4 SLC51B SLC52A3 SLC5A1 SLC5A7 SLC6A17 SLC71A2 SLC7A11 SLC7A3 SLC7A7 SLC8A1 SLC9A8 SLC9B2 SLC9D1 SLITRK6 SLK SLX4IP SLX9 SMAD4 SMAP2 SMARCA1 SMARCAL1 SMARCD3 SMC1A SMG1 SMG7 SMIM1 SMO SMOX SMPD1 SMPD3 SMTN SMYD3 SNAP23 SNAP25 SNAP29 SNAP47 SNCA SNCG SNORC SNPH SNX18 SNX24 SOBP SOCS5 SOS1 SOWAHB SOX10 SP6 SPA17 SPACA3 SPAG16 SPAG7 SPAG9 SPARCL1 SPATA6 SPECC1 SPEG SPIC SPIRE2 SPOCK3 SPON2 SPPL2A SPRED2 SPTB SPTLC1 SPTLC2 SPTSSA SQOR SRCIN1 SRD5A3 SRF SRGAP1 SRGAP3 SRI SRPK2 SRR SRSF4 SRXN1 SSBP1 SSH2 SSH3 SSTR4 SSX2IP ST14 ST7L STAC STAM2 STBD1 STEEP1 STK35 STK4 STMN2 STMN3 STON2 STRBP STRIP1 STRIP2 STRN STUM STX16 STX3 STX7 STXBP5 SUCLA2 SULT4A1 SURF2 SUSD2 SUSD4 SVIL SVIP SVOP SYDE1 SYK SYN2 SYN3 SYNE1 SYNE2 SYNGR1 SYNJ1 SYNPR SYS1 SYT1 SYT11 TACR1 TACR2 TADA2A TAF1C TAF9 TAF9B TAFA5 TAGLN3 TAOK3 TARS3 TATDN3 TAX1BP3 TBC1D19 TBC1D2 TBC1D24 TBC1D30 TBK1 TBL1XR1 TBXA2R TC2N TCAF1 TCEAL1 TCEAL6 TCEAL8 TCIRG1 TDG TDRKH TEAD4 TEC TECR TEKT2 TENM2 TENM4 TESK1 TET2 TFAP2B TFPI TFR2 TGFA TGFB1I1 THAP12 TIFA TIMP2 TINAGL1 TINF2 TIRAP TJP2 TLCD3B TLE2 TLE5 TLE6 TLN1 TLNRD1 TLR6 TM9SF2 TM9SF3 TM9SF4 TMC6 TMED1 TMED7 TMEFF1 TMEM106C TMEM11 TMEM125 TMEM127 TMEM128 TMEM130 TMEM131 TMEM141 TMEM145 TMEM14A TMEM150A TMEM150B TMEM158 TMEM160 TMEM161A TMEM168 TMEM179 TMEM181 TMEM183A TMEM192 TMEM200A TMEM212 TMEM218 TMEM220 TMEM237 TMEM242 TMEM260 TMEM268 TMEM35A TMEM38A TMEM41B TMEM47 TMEM54 TMEM62 TMEM64 TMEM9 TMEM91 TMEM9B TMOD2 TMOD3 TMPRSS5 TMX1 TNC TNF TNFAIP1 TNFAIP2 TNFAIP3 TNFRSF1B TNFRSF21 TNFRSF9 TNK1 TNK2 TNPO1 TNS1 TNS4 TNXB TOM1L1 TOMM7 TOPORS TPD52 TPH1 TPK1 TPM3 TPO TRADD TRAF1 TRAM1L1 TRAPPC11 TRAPPC2 TRAPPC6A TRAPPC9 TREM1 TRIM13 TRIM14 TRIM16 TRIM23 TRIM24 TRIM27 TRIM3 TRIM31 TRIM39 TRIM6 TRIM62 TRIM68 TRIM9 TRIP4 TRMT9B TRO TRPM2 TRUB1 TSC1 TSEN15 TSEN2 TSHZ2 TSLIG2 TSPAN12 TSPAN18 TSPAN2 TSPAN9 TSPYL2 TSPYL4 TSPYL5 TSR2 TTC22 TTC28 TTC39B TTC7B TTL TTLL1 TTN TTPAL TTYH1 TUB TUBB2B TUFT1 TULP2 TUSC2 TUT7 TWIST2 TXNRD1 TYRO3 UBALD2 UBAP1 UBE2D3 UBE2J2 UBE2U UBE2W UBE2Z UBE3A UBE4A UBP1 UBXN2A UGGT2 UHMK1 ULK4 UMPS UNC5CL UPP1 UROD USB1 USP15 USP20 USP25 USP38 USP4 USP43 USP6NL VAPB VAT1L VAV1 VCAM1 VCL VEGFA VEGFB VGLL3 VIL1 VIPR1 VIT VKORC1 VMAC VPS13C VPS16 VPS26A VPS33A VPS4B VPS53 VPS54 VSNL1 VSTM2A VXN WAS WASF1 WDFY2 WDR11 WDR17 WDR19 WDR33 WDR38 WDR6 WFDC1 WFIKKN1 WHAMM WHRN WIZ WNK2 WSCD1 WSCD2 WWC1 XRN1 YBX1 YJU2B YTHDC2 YTHDF2 YTHDF3 ZBTB4 ZBTB46 ZC3H12D ZC3H7A ZC3HAV1 ZCCHC12 ZCCHC18 ZCCHC8 ZDHHC1 ZDHHC13 ZDHHC17 ZDHHC20 ZDHHC24 ZDHHC3 ZDHHC5 ZDHHC8 ZDHHC9 ZFHX3 ZFP14 ZFP2 ZFP30 ZFP36 ZFP41 ZFR2 ZFTRAF1 ZHX1 ZIK1 ZMYM3 ZNF12 ZNF143 ZNF205 ZNF22 ZNF23 ZNF236 ZNF263 ZNF286A ZNF32 ZNF346 ZNF35 ZNF354A ZNF358 ZNF383 ZNF384 ZNF385A ZNF410 ZNF414 ZNF442 ZNF444 ZNF449 ZNF462 ZNF48 ZNF512 ZNF516 ZNF521 ZNF546 ZNF580 ZNF598 ZNF641 ZNF654 ZNF710 ZNF771 ZNRF1 ZNRF2 ZRANB1 ZSCAN18 ZSCAN22 ZSCAN29 ZSWIM4 ZSWIM9 ZZEF1 ZZZ3
